Paper: PMC2896521
Gene lists read by software from the paper's tables and supplementary files (Rummagene). Names were converted to human gene symbols, whatever the organism studied; row order is not kept.

Column: gkq127_nar-02659-n-2009-File011.xls-Supplementary_table_14-gene_ID
Caption: [Supplementary Data]
Genes (93): AHDC1, ALG13, AR, ARID1B, ARID3A, ARX, ATRN, B4GALT2, BCL11B, BHLHE22, BMP2K, BPTF, CACNA1A, CAPN6, CAPNS1, CHD3, CHD4, CHGA, COL5A1, CSNK1E, CTNND2, DACH1, DLX6, EGR1, FOXC1, FOXF2, FOXJ2, FOXP2, GABRA4, GAS6, GIGYF1, GIGYF2, GK5, GLCCI1, GNPTAB, HCN2, HOMEZ, HOXD11, HRC, HS3ST4, HTT, IGSF3, IRF2BPL, IRS1, IRS2, KANSL1L, KCNMA1, KCNN3, KDM6B, KRT10, LRP8, MAF, MAML2, MAML3, MCC, MED12, MED15, MLLT1, MLLT3, MN1, MPRIP, NALF1, NCOA6, NKX2-3, PAPSS2, PAXIP1, PHF21A, PMEPA1, POLR1G, POU3F3, POU4F2, PRDM10, PTP4A2, RBMS1, RCOR1, REPS2, RNF220, SOBP, SP8, SSBP3, STC1, STRC, TFAP2A, TMCC1, TNRC18, TTC13, TXNDC5, USP7, VEZF1, VKORC1L1, ZFHX3, ZFHX4, ZNF711

Column: gkq127_nar-02659-n-2009-File007.xls-Supplementary_table_1-gene; gkq127_nar-02659-n-2009-File008.xls-Supplementary_table_2-gene_ID
Caption: [Supplementary Data]
Genes (849): A2ML1, AAK1, ABCC1, ABCG1, ABI2, ACIN1, ACP4, ACVR1B, ADAMTS2, ADAMTS8, ADARB1, ADCY4, ADGRB1, AFDN, AFF2, AFF3, AGO1, AGO4, AHDC1, AJAP1, ALG13, ALMS1, ALPP, AMOT, ANKH, ANKRD26, ANKRD40, ANKRD52, ANKS1A, ANKS3, AP1S2, APBA1, APBB1IP, APLN, APOB, APP, AR, ARCN1, ARHGEF10L, ARHGEF12, ARHGEF7, ARID1A, ARID1B, ARID3A, ARID3B, ARIH1, ARK2C, ARL11, ARL3, ARPC5L, ARRDC3, ARX, ASCC2, ASCL1, ASH1L, ASPN, ASTN2, ATAD2, ATG9B, ATN1, ATP6AP1, ATP7A, ATRN, ATXN1, ATXN2, ATXN3, ATXN7, ATXN7L1, AUTS2, AVPR1B, AXIN2, B4GALNT4, B4GALT2, BCL11A, BCL11B, BCL2L11, BCL6B, BCR, BHLHE22, BLMH, BMI1, BMP2K, BMP6, BPGM, BPNT2, BPTF, BRD9, BRDT, BRI3BP, BRICD5, BRSK2, BRWD1, BTBD2, BTBD7, BTF3L4, BTN2A1, BZW2, C11orf68, C21orf58, C2CD4C, C9orf43, CA10, CACNA1A, CACNA1D, CACNA1F, CACNA1I, CADM1, CADM4, CALM1, CAMK2A, CAMK2N1, CAMK4, CAMSAP2, CAPN6, CAPNS1, CARM1, CASKIN1, CASQ2, CASZ1, CBARP, CBFB, CBL, CBX4, CC2D1B, CCDC93, CCM2L, CCNC, CCND1, CCNL2, CD28, CD93, CDCA8, CDH2, CDH22, CDH6, CDK18, CDK6, CEBPA, CELF3, CELF4, CELF5, CENPV, CFAP20DC, CHD3, CHD4, CHD7, CHERP, CHGA, CHRNA3, CIZ1, CKAP4, CLASRP, CLDN3, CLEC2D, CLIC4, CLMB, CLOCK, CLSTN1, CMTM4, CNKSR2, CNNM3, CNNM4, CNOT12, CNOT6, CNPY3, COL5A1, COMMD2, COPS6, CPEB2, CPEB3, CPSF4, CPT1A, CRB2, CRIPT, CRKL, CRTC1, CSNK1E, CSNK1G3, CTDP1, CTNND2, CTSA, CTXN1, CUL3, CUL4B, CXXC1, CYB5B, CYB5R3, DACH1, DAZAP1, DBNDD2, DCDC2, DCHS1, DCP1B, DDX10, DDX54, DDX59, DEDD, DEK, DENND4B, DGKI, DHX37, DIAPH1, DIP2B, DISP2, DKC1, DLG3, DLGAP2, DLX2, DLX6, DMPK, DMRTA2, DNAJC1, DNAJC21, DNER, DORIP1, DPF3, DPP6, DSCAM, DUX4, E2F4, EDC4, EFNA3, EGR1, EIF2AK2, EIF2AK3, EIF3J, EIF4EBP2, EIF4G3, EIF5, ELF2, ELK1, EMX2, EOMES, EP400, EPB41L4B, EPHB6, ERICH6, ERLEC1, ERMN, ERN1, ESPN, ESRRG, EXTL3, EZH2, FAF1, FAM117B, FAM149B1, FAM171B, FAM177A1, FAM50A, FAR1, FAXC, FBXL17, FBXO11, FBXW4, FGF18, FGFR1, FKBP11, FMN2, FMNL1, FMR1, FNBP4, FOXB2, FOXC1, FOXE1, FOXF1, FOXF2, FOXG1, FOXJ2, FOXP2, FRA10AC1, FREM2, FUS, G2E3, GABRA4, GABRB3, GALNT14, GALNT5, GAS6, GATA6, GBX2, GCLC, GDF10, GDF11, GDF7, GFAP, GGT6, GGT7, GHDC, GHR, GIGYF1, GIGYF2, GIPC1, GJC2, GK5, GLCCI1, GLS, GLTP, GNAS, GNB1, GNB2, GNE, GNPTAB, GOLGA2, GPR37L1, GPRIN1, GPX1, GRIK2, GRIN3B, GRK2, GRK5, GSG1L, GSPT1, GTF2A1, GTF3C3, GZF1, HCCS, HCN1, HCN2, HCRT, HDAC2, HDGFL1, HERC5, HES5, HEYL, HGFAC, HIC1, HIPK3, HJV, HMGB3, HNRNPA0, HOMEZ, HOXA1, HOXA13, HOXB6, HOXD11, HOXD8, HRC, HRCT1, HS3ST4, HSP90AA1, HSPB8, HTT, HVCN1, ID4, IFT46, IGDCC4, IGFBP5, IGSF3, IL16, IL27, IL9R, INA, IQSEC2, IRF2BPL, IRF9, IRS1, IRS2, IRX2, IRX3, IRX4, IRX6, ITGAV, JADE2, JAKMIP2, JCAD, JUND, KANSL1L, KAT6A, KAT6B, KATNAL1, KCNJ9, KCNK12, KCNMA1, KCNN2, KCNN3, KCTD12, KDM1B, KDM2A, KDM6B, KHDC1, KHSRP, KIAA0040, KIAA0319L, KIF1A, KIF21A, KIF3B, KLHL11, KLHL3, KMT5A, KRT10, KRT14, KRT76, KTN1, L2HGDH, LCORL, LDLRAD4, LGI2, LHFPL3, LILRB1, LILRB2, LIMD1, LMO2, LMTK2, LNP1, LRCH1, LRP10, LRP1B, LRP2BP, LRP5, LRP8, LRRC51, LRRC59, LTBP1, LTBP3, LZTFL1, MAB21L1, MAF, MAFA, MAGEF1, MAGI1, MAK16, MAML2, MAML3, MAMLD1, MANF, MAP2, MAP2K3, MAP3K1, MAP3K4, MAP3K9, MAP4K5, MAP7D1, MAPK1, MAPK8IP2, MAST4, MAT1A, MBD3, MCC, MDFIC, MECP2, MED12, MED15, MEF2A, MEF2D, MEGF9, MEOX2, MEX3A, MEX3B, MICAL2, MIDEAS, MIDN, MLC1, MLEC, MLLT1, MLLT3, MMEL1, MMP2, MMS22L, MN1, MOG, MORN4, MPRIP, MRPS17, MSI1, MTA1, MTHFD1L, MTMR1, MTMR10, MTMR9, MUC2, MYEOV, MYH10, MYH11, MYO15B, MYOCD, MYOZ3, MYT1, MYT1L, NAAA, NADK, NALF1, NALF2, NANOS1, NAP1L2, NAP1L3, NAT1, NAT16, NCAM1, NCKAP1, NCOA3, NCOA6, NCOR2, NDUFS7, NECTIN1, NECTIN2, NEUROG2, NFAT5, NHS, NIPA1, NIPAL4, NKD2, NKPD1, NKX2-3, NMNAT2, NMU, NOL4L, NOP9, NOS1AP, NOTCH2, NOTCH4, NPAS2, NPM1, NPPB, NR2F1, NR4A3, NRG2, NRP2, NRSN1, NRXN1, NTNG2, NTRK3, NUAK1, NUCB1, NUDT4, NUFIP2, NUMBL, OLIG1, OTOF, OTUD4, OTUD7A, OXSR1, P2RX5, PABPN1, PACS1, PAK1, PALM2AKAP2, PAPPA, PAPSS2, PASD1, PAXIP1, PBX2, PBX3, PCBP4, PCDH12, PCNX1, PCSK9, PDCD1, PDE7B, PDGFA, PDYN, PEA15, PGAP1, PGCKA1, PHF21A, PHLDA1, PHOX2B, PICK1, PIEZO1, PIM1, PKD2, PLA2R1, PLCL1, PLEKHG5, PLPP3, PMEPA1, PNMA1, PNMA3, POLG, POLR1G, POU3F1, POU3F2, POU3F3, POU4F1, POU4F2, POU6F2, PPP1R10, PPP1R21, PPP3CA, PPP4C, PPTC7, PRDM10, PRDM12, PRDM13, PRDM8, PRELID1, PRG4, PRKACB, PRKCSH, PRKD2, PRMT8, PRRG4, PRSS27, PRX, PTCH1, PTP4A2, PTPN11, PTPN14, PTPRJ, PTTG1IP, QKI, QNG1, QSOX1, QTMAN, R3HDM2, RAB21, RAB26, RAB5A, RAI1, RALA, RALGAPA2, RALGPS2, RANBP9, RAP1A, RAP2A, RASGEF1C, RBM10, RBM23, RBM33, RBM39, RBMS1, RC3H1, RCOR1, RELN, REPS2, RETN, REXO1, RGMB, RGS3, RHOT1, RMP64, RNF220, RP2, RPL14, RPRD2, RRAGD, RREB1, RRP12, RRP9, RTN2, RUNX2, RXRB, RXRG, S100A16, SAAL1, SACK1C, SACK1D, SALL1, SATB1, SBF1, SCAF4, SCAP, SCARF2, SCHIP1, SCRIB, SCUBE2, SDC3, SEH1L, SEPHS1, SEPTIN9, SERPINB8, SERPINE2, SFRP5, SGSM2, SH3BP4, SHCBP1L, SHROOM4, SIGLEC7, SIGLEC8, SIRPA, SIX3, SKIDA1, SLC12A2, SLC24A1, SLC24A3, SLC31A2, SLC38A5, SLC40A1, SLC6A8, SLC7A11, SLC9A4, SLCO3A1, SLCO5A1, SLFNL1, SMAD9, SMARCA2, SMARCC2, SMG1, SMIM12, SMO, SNAPC4, SNTB1, SOBP, SOCS7, SORBS2, SORCS2, SOX1, SOX11, SOX21, SP4, SP8, SPIDR, SPRED1, SPRED3, SPRY4, SREBF2, SRP14, SRP68, SRPX, SRRM2, SSBP3, ST3GAL2, ST6GALNAC5, ST8SIA6, STC1, STK39, STK4, STK40, STRC, STUM, STX12, SUMO2, SUSD4, TAF3, TAFA5, TAOK2, TAS1R1, TBL1X, TBP, TCEA1, TCF20, TCF4, TCF7L1, TECPR2, TERF1, TEX261, TFAP2A, TFEB, TGFBR1, THAP11, THOC7, TICAM1, TIPE3, TLE3, TLK2, TM9SF3, TMCC1, TMED2, TMEM132A, TMEM158, TMEM182, TMEM185A, TMEM268, TMEM59L, TMEM63A, TMIE, TNFAIP2, TNFSF9, TNRC18, TNRC6B, TNRC6C, TNS1, TOP6BL, TOX3, TPRN, TRAK1, TRAPPC4, TREML2, TRERF1, TRHDE, TRIM67, TRIOBP, TRMT5, TRMT9B, TSC1, TSHZ2, TSHZ3, TSLIG3B, TSLIG3C, TSPAN7, TSPOAP1, TSPYL2, TTC13, TTC3, TTC7A, TTC9, TTLL11, TXNDC5, UBE2B, UBE2Q1, UBE2R2, UBL3, UNC13A, UNCX, URI1, USF3, USP25, USP30, USP42, USP47, USP7, UTP3, VANGL2, VASH2, VCF1, VEZF1, VGLL3, VKORC1L1, VLDLR, VPS13A, WIPF2, WWTR1, XKR9, YBX3, YEATS2, YIF1B, YIPF2, YTHDC1, ZBTB2, ZBTB33, ZBTB34, ZBTB4, ZC3H3, ZCCHC14, ZFHX3, ZFHX4, ZFP36L2, ZIC2, ZIC3, ZIC5, ZMAT1, ZMYM5, ZMYND8, ZNF185, ZNF212, ZNF219, ZNF281, ZNF367, ZNF384, ZNF395, ZNF503, ZNF516, ZNF703, ZNF711, ZNF75D, ZNF790, ZNRF3, ZSCAN2, ZXDB
